Gene lists read by software from the paper's tables and supplementary files (Rummagene). Names were converted to human gene symbols, whatever the organism studied; row order is not kept.

Genes (261): A4GALT, ADAM10, AGAP2, AGBL5, AGO3, AKT1, ALKBH8, ANKRD30A, ANKRD6, ANKRD9, AP2M1, ARF1, ARHGAP32, ARHGEF12, ARHGEF19, ARPC1A, ASXL2, ATG12, ATG16L2, ATG7, ATP6V0A1, BAHD1, BCL9, BRINP2, C4orf33, CACNG1, CAPN6, CAV2, CCDC134, CCNT1, CD4, CLDND1, CLN3, CLNS1A, COG2, COG3, COG4, COP1, CRTC2, CRTC3, CSPP1, CTDP1, CXCR4, DCAF1, DDX10, DDX3X, DDX53, DDX55, DEPDC5, DHX33, DIMT1, DMXL1, DNAJB1, DNAL1, DOK6, DPM1, DYSF, EDNRA, EFHC2, EGF, EGFR, EIF3H, ELOA, EPS8, ERCC3, ERI2, ERP27, ETF1, ETHE1, EXOSC3, EXOSC5, FAM76B, FBH1, FBXO21, FBXW11, FGD6, FHL3, FLII, FNTA, GAPVD1, GCK, GML, GOLPH3, GOSR2, GRTP1, H3-3A, HEATR1, HGS, HIBCH, HIP1R, HNRNPF, HTATSF1, HUWE1, IDH1, IGHMBP2, IKBKG, INTS7, IQUB, ITPKA, JAK1, KAT2A, KBTBD7, KCNIP3, KCNK9, KDM4D, KDM7A, KEL, KIF3C, KLHDC2, KLHL1, KMT5B, KRABD5, LAPTM5, LARS1, LCP2, LEFTY1, LNX2, LPL, LRIF1, LRRC8D, LSM3, LY6D, LYPD4, MAP4, MDN1, MED14, MED28, MED4, MED6, MED7, MGAT1, MID1IP1, MKRN2, MMADHC, MND1, MOS, MPHOSPH6, MR1, NCOR2, NCR3LG1, NDUFB7, NF2, NGLY1, NIPSNAP2, NIPSNAP3B, NMT1, NR0B2, NUP107, NUP133, NUP153, NUP155, NUP160, NUP85, OTUD3, PANK1, PCDH11X, PDIA6, PHF12, PHF3, PIGH, PIGK, PIGY, PIP5K1C, PKD1L2, PLEKHA3, PLOD3, PNRC1, POLR1H, POLR3A, POLR3F, POU1F1, PPIB, PPP2R2A, PRDM14, PRDM7, PRKX, PRR23E, PSME2, PURA, RAB1B, RAB28, RAB2A, RAB6A, RAB6C, RANBP1, RANBP2, RAP1B, RAPGEF1, RELA, RGP1, RGPD5, RIMS4, RNF170, RNF26, RPTN, RRAGB, RSL1D1, RTN2, RUSC2, SCFD1, SEC14L1, SEPTIN8, SESTD1, SFT2D1, SLC46A1, SMIM29, SOWAHA, SP110, SPAST, SPATA31G1, SPCS3, SPTAN1, SPTBN1, SSB, ST3GAL5, STAC2, STARD3NL, STT3A, STX5, TAOK1, TFAP4, TFDP2, TFE3, THAP3, THOC2, TIAM2, TIMM8A, TM9SF2, TMED2, TMEM132C, TMEM163, TMEM181, TMTC1, TNPO3, TOMM70, TOR2A, TRAPPC1, TRAPPC8, TRIM55, TRIM58, TRMT5, TUBAL3, UBQLN4, USP26, USP6, VPS53, WDTC1, WNK1, WNT1, XKR4, YTHDC2, ZBTB2, ZNF12, ZNF182, ZNF354A, ZNF436, ZNF512B, ZNF536, ZNF785, ZNF791, ZNF831
Column: 1471-2105-12-298-S1.XLS-Brass_et_al-name
Caption: Gene lists were obtained from four genetic screens [**1**]  Additional file 1Published and converted identifiers for all seven HIV screens  Click here for file

Genes (264): AEBP2, AFG3L2, AHCTF1, AKAP13, ALKBH3, AMDHD2, ANAPC2, AP1G2, AQR, ARID1A, ARID5A, ATP6V0C, ATXN2, BCL11A, BLK, BMP1, BTG2, CAD, CANT1, CCAR1, CD164, CDC42EP3, CDH22, CEP68, CGREF1, CHADL, CHAF1A, CHORDC1, CHRNA7, CHST1, CLIP3, CLOCK, CLTA, CNST, COASY, COL5A1, COX6B2, CRYAB, CTDP1, CYBB, DAZAP2, DCP2, DDX23, DHX15, DLGAP4, DMXL1, DNM2, DOCK10, DPYSL5, DRC11, DUSP12, DUSP16, EIF2B5, ELOC, ENC1, EP300, EPAS1, ERCC1, ERCC5, ERI3, ETS2, EXOSC10, FABP1, FBLIM1, FOXJ2, FPGS, FXR1, GANAB, GAREM1, GATAD2A, GINS4, GPT2, GRK2, GTF2H2, HDAC1, HID1, HMGB1, HMGCS1, HNRNPDL, HNRNPH1, IDH1, IL36G, INTS6, KARS1, KAT6A, KCNJ11, KHDRBS1, KIF3A, KPNB1, LCE3C, LIMK2, LIN7C, LMAN2, MAN1A1, MANBA, MAP4, MAT2A, MED14, MED15, MED19, MED6, MED7, MICAL3, MID1IP1, MPDZ, MPP2, MRE11, MRPL10, MRPS12, MT1X, MT2A, MUS81, MYEF2, MYO1F, MYOF, MYRF, NACA2, NCKAP1, NCOA6, NDFIP1, NECAB3, NEDD4, NEUROG3, NPHP3, NTN1, NUDT11, NUDT3, NUMBL, NUP153, NUP214, NUP50, NUP62, NUP98, NXF1, NXNL2, OSBPL3, OSBPL6, OTUD1, PARP9, PDCD2L, PER3, PFKL, PFKM, PGM1, PHF2, PLK1, PLOD2, PMM1, POLR1E, POLR2A, POLR2C, POLR2I, POLR2J, PPM1K, PPP1R12C, PPP1R14D, PPP2R5E, PRDM10, PRKCH, PRPF38A, PRPF6, PRPF8, PSEN2, PSMA1, PSMA2, PSMA3, PSMA5, PSMA7, PSMB6, PSMC3, PSMC4, PSMC5, PSMD12, PSMD6, PTDSS1, PTGES3, PTPRJ, PTPRN2, PTPRU, PYCR3, R3HDM1, RAD21, RANBP17, RANBP2, RBM10, RBM17, RBM25, RBM5, RBM7, RELA, REPIN1, RMI1, RNF10, RNF216, RNH1, RNPS1, RPL10A, RPL12, RPL18, RREB1, RTN3, SAMM50, SAP30BP, SDF4, SF3A1, SF3B1, SF3B2, SFXN3, SLC35A2, SLU7, SNRPA, SNRPA1, SNRPD3, SNW1, SPEN, SPG7, SRRT, SRSF6, ST3GAL3, STAB1, STXBP1, SUMO2, TAGLN2, TCF20, TIMM17B, TLE5, TMEM132A, TMEM63A, TNPO3, TOP3B, TPPP, TPTE, TRIM29, TRIM44, TRIM55, TRIM56, TRIM66, TRIM7, TRIM8, TTC3, UBASH3A, UBE2B, UBE2C, UBE2H, UBE2L3, UMODL1, UMPS, UQCRFS1, USE1, VWF, WBP4, XAB2, XIAP, YBX1, ZC3H7B, ZCCHC17, ZGPAT, ZNF148, ZNF254, ZNF292, ZNF480, ZNF587, ZNF594, ZYX
Column: 1471-2105-12-298-S1.XLS-Konig_et_al-name
Caption: Gene lists were obtained from four genetic screens [**1**]  Additional file 1Published and converted identifiers for all seven HIV screens  Click here for file

Genes (217): AASS, ABTB1, ACACB, ACADSB, ACKR5, ADAMTS5, AKT1, ALG14, ANAPC2, ANXA5, ATOX1, ATP5F1B, BAG6, BAZ2B, BCLAF1, BCR, BICD2, BMP2K, BRCA1, BRDT, CA2, CAMK1D, CAMKK2, CCN5, CCT2, CD4, CDC40, CHST1, CHST14, CIB2, CKLF, CMKLR1, CRIM1, CTSZ, CXCR4, CYCS, CYP3A4, CYP46A1, DAPK2, DCBLD1, DDO, DDX3X, DDX50, DDX60L, DLST, DNAJA2, DPP4, DTX4, DVL1, ELOA, ERN2, ETV3, F2, FEZF2, GABARAP, GABPB2, GH2, GM2A, GPD2, GRINA, GRK2, GTF2A1, GTF2H1, HES1, HLA-DOA, HMCN2, HMX1, HNRNPU, IFRD2, IL1A, ISG20L2, JAK1, KCNJ5, KHDRBS3, KIF17, KIF2B, KLF2, KLK12, KLRC2, KRABD2, LAMTOR5, LPAR2, LSM14B, MAP3K14, MAP3K7, MAP3K9, MECOM, MED11, MED17, MED19, MED20, MED26, MED27, MED28, MED31, MED4, MED6, MED7, MED8, MICB, MMP13, MMP9, MRE11, MRPL23, MRPL44, MS4A15, MUC5B, NBEAL2, NDUFA10, NDUFA6, NDUFS6, NDUFS7, NEIL3, NEK9, NFKB1, NLGN3, NRBP1, NUDT4, OPN4, OSBPL7, P2RX5, PANK3, PARVA, PARVB, PCGF1, PCK1, PCSK6, PCTP, PDE8A, PDIA3, PDSS1, PELI1, PGRMC2, PHF1, PI4KA, PKLR, PKN2, POLR2H, POLR2K, POLR2L, POTEB, POU6F1, PRKAA1, PSMD4, PTH1R, RAB28, RAB8A, RAD23A, RALB, RB1CC1, RBM19, RELA, RGPD8, RNASEL, RND1, RNF26, RNF5, RPS6KA3, RSPH10B, S100A1, SBF2, SDC1, SEC61G, SEMA5B, SENP5, SERPINB6, SHCBP1, SLC27A6, SLC2A13, SLC38A6, SLC4A7, SLC9A6, SLCO2A1, SRPK3, SRSF2, SSR1, SSR3, SSU72, STIP1, SUCLG2, TATDN1, TBC1D10A, TCFL5, TECR, TERF2, TGDS, THAP11, TLK2, TMED1, TMEM131L, TNFRSF4, TNK1, TOM1, TPT1, TRMT6, TRPT1, TUBA8, TWF1, UAP1, UBALD2, UBE2E1, UBE2Z, UBR5, UPF3B, UQCRC1, USP39, UTY, VDR, VPS4A, WNK1, XPO1, ZBED5, ZDHHC20, ZMPSTE24, ZNF552, ZNF688, ZSCAN16
Column: 1471-2105-12-298-S1.XLS-Zhou_et_al-name
Caption: Gene lists were obtained from four genetic screens [**1**]  Additional file 1Published and converted identifiers for all seven HIV screens  Click here for file

Genes (608): AARS1, ABHD10, ABI3, ACAA1, ACAD9, ACADSB, ACAT1, ACAT2, ACD, ACIN1, ACLY, ACO2, ACTN1, ADAT2, ADI1, ADNP, ADSS2, AGK, AHNAK, AHSG, AK3, AK4, AKAP13, AKR1A1, ALAD, ALB, ALDH4A1, ALDH9A1, ALDOA, ALG13, ALMS1, ALYREF, ANKRD52, ANP32A, ANXA2, ANXA4, AP2B1, AP3B2, APRT, ARHGAP30, ARID1A, ARPC5, ARPC5L, ASB9, ATF7, ATG5, ATIC, ATL2, ATOX1, ATP2B4, ATP5F1A, ATP5F1D, ATP5PB, ATP5PF, ATP6AP2, ATP6V0D1, ATP6V1E1, ATXN10, BAG2, BAIAP2L1, BAX, BCAT2, BCLAF1, BECN1, BLM, BLVRA, BORCS5, BRAT1, BSG, BTF3, BTG1, BUB3, C12orf57, C1orf50, C1orf53, C6orf89, CAAP1, CACNA2D1, CAP1, CAPZA1, CASP3, CBL, CCDC117, CCDC22, CCDC28B, CCDC50, CCDC97, CCT2, CCT3, CCT4, CCT6A, CCT7, CD2BP2, CD48, CD58, CD59, CD83, CD86, CD99, CDC25C, CDC34, CDC37, CDC50A, CDK2, CDV3, CENPH, CFAP36, CFL1, CHD4, CHERP, CHMP1A, CHMP4A, CHMP4B, CIP2A, CKAP4, CKAP5, CKS1B, CLASP1, CLIC2, CLIC4, CLSPN, CMC4, CMPK1, CNBP, CNPY3, COPE, COPS4, COPS6, COX4I1, COX7A2, COXFA4, CPOX, CPSF4, CPT2, CRYZ, CSK, CTSA, CYB5B, CYCS, DAP3, DAXX, DCPS, DCUN1D1, DDT, DDX17, DDX3X, DEK, DGLUCY, DHTKD1, DHX38, DLD, DLGAP4, DLST, DNAJB11, DNAJB12, DNAJB13, DNM1L, DNMBP, DPH2, DPP3, DPP7, DPYSL2, ECSIT, EDF1, EFNA5, EGLN1, EIF2B3, EIF3F, EIF3K, EIF4A1, EIF4G2, EIF5A, EIF5AL1, EIF5B, ELMO1, ENO1, ENPP4, EPDR1, EPRS1, EPS15L1, ERH, ERO1A, ESD, ESYT1, ETFA, ETFB, ETFDH, ETV6, EXOSC5, FAF1, FAS, FASN, FCER2, FDXR, FGF13, FKBP4, FLNA, FMNL1, FNBP1, FTSJ1, FUBP3, G3BP1, GAMT, GAR1, GATD1, GATM, GBP4, GBP5, GCA, GDI1, GID8, GLA, GLDC, GLG1, GLI4, GLRX3, GMPS, GNAS, GNPDA2, GNS, GORASP2, GOSR1, GOSR2, GPALPP1, GPKOW, GPS1, GRN, GSTP1, GTF3C2, H3C13, H3C14, H3C15, HAGH, HBA1, HBA2, HCLS1, HEBP2, HEXB, HEXIM1, HEXIM2, HGH1, HIBADH, HIKESHI, HINT2, HINT3, HLA-DPA1, HLA-DQA1, HMGB1, HMGB2, HNRNPAB, HNRNPH1, HNRNPL, HNRNPM, HPRT1, HSPA1A, HSPA1B, HSPA4, HSPA8, HSPD1, IAH1, IDH2, IDH3A, IGF2BP3, IK, IMMT, IMPDH2, IP6K2, IPO5, IRF3, IRF4, IRF5, ISOC2, ITGB1, ITPA, IVD, IVL, KATNAL1, KCNH8, KGD4, KNG1, KPNA3, KPNA4, KPNA6, KPNB1, LAMP2, LAP3, LARP1, LCP1, LCP2, LEMD3, LGALS1, LGALS3, LMCD1, LONP1, LRPPRC, LRRC47, LSM1, LSP1, LYPLA1, MAP2K2, MDH1, MEAK7, MED15, MED25, MGMT, MIPEP, MNDA, MOB1A, MPHOSPH6, MPI, MPST, MRPL14, MRPL39, MRPL49, MRPL54, MSN, MT-CO2, MTHFD1, MTPN, MTX1, MTX2, MVK, MYBBP1A, N4BP1, NAE1, NASP, NAXE, NCALD, NCAPD2, NCBP1, NCOA4, NDE1, NDUFA3, NDUFA8, NDUFAB1, NDUFAF3, NDUFB7, NDUFV3, NELFCD, NELFE, NFKB1, NFKB2, NFKBIE, NFU1, NIF3L1, NIT2, NOC4L, NONO, NOP56, NRBP1, NSDHL, NSUN2, NTMT1, NUDCD3, NUDT15, NUDT5, NUTF2, OCIAD1, OFD1, OGA, OPTN, OSGIN1, OTUB1, PA2G4, PACSIN2, PAFAH1B2, PARN, PBDC1, PBK, PBXIP1, PCBD1, PCBP2, PCLAF, PCMT1, PCNA, PDCD5, PDCD6, PDIA3, PDIA4, PEF1, PFAS, PFDN1, PFN2, PGAM1, PGD, PGLS, PHF5A, PHGDH, PIP4P1, PITPNB, PKM, PLIN3, PLPBP, PLSCR3, PMPCA, PMVK, PODXL, POF1B, POLD4, POLR1D, POLR1G, POLR2F, POLR2J, PPCDC, PPHLN1, PPIF, PPM1A, PPM1G, PPP1CA, PPP1CB, PPP1R7, PPP2CA, PPP2R1A, PPP2R5D, PPT1, PRDX1, PRDX4, PRKCG, PRKCSH, PRKDC, PRRC2C, PRSS23, PSAP, PSMA1, PSMA5, PSMB2, PSMC2, PSMC3, PSMC5, PSMC6, PSMD14, PSMD5, PSMD8, PSME1, PSME3, PTBP1, PTER, PTGES3, PTPA, PYCR2, QDPR, RAB11FIP1, RAB3GAP1, RABEPK, RAC2, RAD23B, RANBP1, RBM10, RBM8A, RCSD1, RFC2, RFTN1, RHOA, RHOT2, RNF113A, RNH1, RNPEP, ROBO1, RPA3, RPE, RPL12, RPL21, RPL27A, RPL3, RPL31, RPLP0, RPLP2, RPS13, RPS17, RPS2, RPS28, RPS3, RPS3A, RPS5, RPS8, RRM2, RUVBL1, SAP30, SASH3, SCAMP3, SCLY, SCNM1, SCYL1, SEC23IP, SEC24C, SEPHS1, SERPINC1, SF1, SGTA, SH3BGRL3, SH3BP5L, SKP1, SLC35F5, SMARCC2, SNAP23, SNRPB2, SNRPD2, SNX1, SNX12, SNX2, SOD1, SORCS1, SPICE1, SPIN1, SRP9, SRSF1, SRSF11, SSB, SSBP1, SSR4, STIM1, SUCLG1, SUGT1, SUMO1, SWSAP1, SYAP1, TAF9, TAGLN2, TARDBP, TBC1D10A, TBC1D25, TBC1D9B, TBCA, TBCB, TCEA1, TCEA2, TCOF1, TDP1, THOP1, TIMM10, TIMM9, TLN1, TMA7, TMED9, TMEM102, TMX1, TNFAIP3, TNFRSF8, TNIP1, TOM1, TOMM70, TP53BP1, TP53INP2, TPD52L2, TPM3, TPT1, TPX2, TRAF1, TREX1, TRIM21, TRIM24, TRIM28, TRIR, TRMT10A, TRMT10C, TRPM6, TTI2, TUBA4A, TUBB2A, TUBB4B, TUFM, TXN, TXNDC9, TYMS, U2AF2, UBA7, UBE2B, UBE2G2, UBE2I, UBE2K, UBE2M, UBE2Z, UBL4A, UBL5, UBQLN1, UBR7, UCHL5, UGDH, UMPS, UNK, UQCC2, USP10, USP5, VAPB, VCP, VIM, VPS13A, VPS29, VTA1, WDR55, XPNPEP1, XPO5, XPO7, XRN2, YBX3, YWHAB, YWHAE, YWHAH, YWHAQ, YWHAZ, ZFAND6, ZNF148, ZNF318, ZNF428, ZNF706, ZNF774, ZPR1, ZW10
Column: 1471-2105-12-298-S1.XLS-Chan_et_al_2007-symbol
Caption: Gene lists were obtained from four genetic screens [**1**]  Additional file 1Published and converted identifiers for all seven HIV screens  Click here for file

Genes (83): ACO2, ACTB, ACTN1, AHCY, AHSA1, ALDOA, ANXA11, ANXA6, ARHGDIB, ATP5F1A, ATP5F1B, ATP5PD, BAG2, BDH1, C1QBP, CAP1, CFL1, CS, DLD, DLST, ECHS1, ERP29, ETFB, EZR, FABP5, FH, GANAB, GOT2, GPI, HADHA, HADHB, HMOX2, HNRNPA1, HNRNPH1, HNRNPK, HSD17B10, HSP90AB1, HSP90B1, HSPA4, HSPA5, HSPA9, HSPD1, IDH3A, LCP1, MAPRE1, MCCC2, MDH2, NDUFS1, NDUFS3, OAT, OXCT1, P4HB, PAK2, PDHB, PDIA3, PDIA4, PDIA6, PGAM1, PHB1, PPIB, PRDX3, PRDX4, PSMB4, PSMD13, RPS5, RUVBL1, RUVBL2, SDHA, SHMT2, SOD2, SSBP1, TPI1, TRAP1, TUBA1B, TUFM, UGP2, UQCRC1, VDAC1, VDAC2, YWHAE, YWHAG, YWHAQ, YWHAZ
Column: 1471-2105-12-298-S1.XLS-Ringrose_et_al-symbol
Caption: Gene lists were obtained from four genetic screens [**1**]  Additional file 1Published and converted identifiers for all seven HIV screens  Click here for file

Genes (156): AARS1, ABRACL, ACTB, ANP32B, ANXA1, ANXA2, ANXA5, ANXA6, AP2B1, ARF1, ARHGDIB, ATOX1, BCCIP, CAB39, CALM2, CAP1, CAPZB, CBX3, CCT3, CCT4, CNDP2, COPA, COPG1, COTL1, COX5A, COX5B, COXFA4, CSE1L, CYRIB, DARS1, DBNL, DDT, DHX15, DNAJA2, EEF1G, EIF3A, EIF3B, EIF3C, EIF3E, EIF3F, EIF3G, EIF3L, EIF3M, EIF4A1, EIF4B, ELOB, ESYT1, ETF1, FARSA, FKBP4, FMNL1, FNBP1, GLRX, GNB1, GNG5, GSR, GSTO1, HAT1, HCLS1, HDGF, HSP90AB1, IARS1, IMPA1, IPO5, IRAG2, LDHB, LTA4H, MAPK1, MAT2A, MCM2, MDH1, MYCBPAP, NACA, NAP1L4, NASP, NME2, NRCAM, NUCKS1, NUCLEOLIN, PARP1, PBK, PDCD4, PDLIM1, PFKP, PGAM4, PHB2, PRDX5, PRPS2, PSMA1, PSMA3, PSMA6, PSMB2, PSMB3, PSMB4, PSMB9, PSMC5, PSMC6, PSMD1, PSMD11, PSMD3, PSMD9, PSME2, PSME3, PTBP1, RAC2, RAN, RARS1, RHOA, RHOG, RNF213, RPA2, RPL10, RPL10A, RPL22, RPL28, RPL5, RPS10, RPS2, RPS20, RPS3, RPS6, SAE1, SAR1A, SERPINB1, SF3B4, SH3BGRL3, SKP1, SLC25A5, SNRPE, SQOR, SSRP1, STAT3, STK4, SUPT16H, SURF4, TALDO1, TCP1, TFRC, TMOD3, TMSB4X, TNFAIP8, TOMM40, TOMM70, TPM4, TTLL3, TUBA4A, TWF2, UBE2I, UBE2N, UBE2V1, USP5, WDR1, YWHAE, YWHAG, YWHAQ, ZNF207
Column: 1471-2105-12-298-S1.XLS-Chan_et_al_2009-symbol
Caption: Gene lists were obtained from four genetic screens [**1**]  Additional file 1Published and converted identifiers for all seven HIV screens  Click here for file

Genes (59): AEBP2, AKT1, AP1G2, ARID1A, CCNT1, CCT2, CHAF1A, CHMP2A, DICER1, EIF3H, ELOC, EP300, ERCC1, ERH, ETS2, FBH1, FBXW11, FHL3, GINS4, GTF2A1, HDAC1, HES1, HGS, HUWE1, IKBKG, KAT2A, KHDRBS1, LCP2, LIN7C, LSM3, MICB, MLLT1, MRE11, MYL6, NCKAP1, NEU1, NFKB1, NUP155, PCGF1, PI4KA, PIGH, PIGK, PSEN2, PTH1R, RAB8A, RMI1, RPP40, SEPTIN8, SF3A1, SNRPA, SSB, SUB1, SUCLG2, TERF2, THOC2, TIMM17B, UBE2E1, VDR, WNK1
Column: 1471-2105-12-298-S4.XLS-RNAi_complexes-Subunits_Identifed
Caption: were analyzed in terms of subunits of complexes or functional modules defined by CORUM [**4**]  Additional file 4Complexes and subunits identified by RNAi studies  Click here for file

Genes (22): MED10, MED11, MED12, MED13, MED13L, MED14, MED15, MED16, MED17, MED18, MED19, MED20, MED21, MED22, MED28, MED29, MED30, MED4, MED6, MED7, MED8, MED9
Column: 1471-2105-12-298-S4.XLS-mediator_submodules-Subunit
Caption: were analyzed in terms of subunits of complexes or functional modules defined by CORUM [**4**]  Additional file 4Complexes and subunits identified by RNAi studies  Click here for file

Genes (40): ACD, ANXA6, AP3B2, ARPC5, BSG, BUB3, CAPZB, CDK2, CHD4, CKAP5, CKS1B, CTSA, ELOB, ERH, EXOSC5, EZR, GNAS, GTF3C2, HSP90AB1, HSPA4, LSM1, MCM2, NCAPD2, NFKB1, NONO, OPTN, P4HB, PFDN1, PFN2, PTBP1, RFC2, SAP30, SCAMP3, SEPTIN9, SKP1, STAT3, SUCLG1, TRIM28, VCP, VPS29
Column: 1471-2105-12-298-S5.XLS-proteomic_complexes-Subunits_Identifed
Caption: calculated using the hypergeometric distribution function in Microsoft Excel, (see Additional files 4 and **5**)  Additional file 5Complexes and subunits identified by proteomic profiling studies  Click here for file

Genes (60): ALYREF, CCNT1, CDK9, CDKN2A, DCP2, DDX1, DDX17, DDX3X, DDX42, DDX5, DGCR8, DHX15, DROSHA, EWSR1, FUS, HNRNPDL, HNRNPH1, HNRNPM, HNRNPU, HNRNPUL1, HUWE1, ILF2, ILF3, LSM1, LSM2, LSM3, LSM4, LSM5, LSM6, LSM7, LSM8, NONO, NPM1, PARN, PHF5A, RALY, SF3A2, SF3A3, SF3B1, SF3B2, SF3B3, SF3B4, SF3B5, SF3B6, SFPQ, SNRPA, SRPK1, TAF15, TARDBP, THOC1, THOC2, THOC3, THOC5, THOC6, THOC7, UPF1, UPF2, UPF3B, XRN1, XRN2
Column: 1471-2105-12-298-S3.XLS-manual_refinement-Subunits
Caption: intersection of the datasets. Hierarchical clustering was carried out on the matrix using Cluster **3**  Additional file 3Dataset of 222 human complexes derived from CORUM by clustering and details of manual refinement of complexes  Click here for file

Genes (1564): A2M, ABI1, ACAD8, ACD, ACIN1, ACTA2, ACTG1, ACTG2, ACTN4, ACTR2, ACTR3, ACTR5, ACTR6, ACTR8, ADAM12, ADAM23, ADGRG1, AEBP2, AGO2, AHR, AIMP1, AIMP2, AKAP1, AKAP9, AKT1, AKT2, ALYREF, AMOT, AMOTL1, AMOTL2, ANAPC1, ANAPC10, ANAPC2, ANAPC4, ANAPC5, ANAPC7, ANXA6, AP1AR, AP1B1, AP1G1, AP1G2, AP1M1, AP1M2, AP1S1, AP1S2, AP1S3, AP3B1, AP3B2, AP3D1, AP3M1, AP3M2, AP3S1, AP3S2, AP4B1, AP4E1, AP4M1, AP4S1, APBA1, APEX1, APH1A, APH1B, APPL1, AQR, AR, ARHGAP17, ARHGEF7, ARID1A, ARID1B, ARID2, ARID4A, ARMC8, ARNT, ARPC1B, ARPC2, ARPC3, ARPC4, ARPC5, ARRB2, ASB1, ASB12, ASB2, ASB6, ASB7, ASCC1, ASCC2, ASCC3, ASF1A, ASF1B, ASH2L, ATF7IP, ATM, ATP5F1A, ATP5F1B, ATP5F1C, ATP5F1D, ATP5F1E, ATP5IF1, ATP5MC1, ATP5ME, ATP5MF, ATP5MG, ATP5PB, ATP5PD, ATP5PF, ATP5PO, ATXN7, AURKA, AURKB, BACH1, BARD1, BAZ1A, BAZ1B, BCAS2, BCL10, BCL2, BCOR, BDP1, BEX2, BFAR, BIRC5, BLOC1S1, BLOC1S2, BLOC1S3, BLOC1S4, BLOC1S5, BLOC1S6, BMI1, BMP2, BMP4, BMPR1A, BRCA2, BRD1, BRD8, BRF1, BRIX1, BRK1, BRMS1, BRMS1L, BRPF1, BRPF3, BSG, BTK, BTRC, BUB1B, BUB3, BUD13, BUD31, BZW1, CACNA1A, CACTIN, CALM1, CALR, CAMK2D, CAPRIN1, CAPZB, CARD11, CASK, CASP2, CASP8, CAV1, CBL, CBX2, CBX3, CBX4, CBX5, CBX8, CCNA2, CCNB1, CCNB2, CCNC, CCND1, CCND3, CCNE1, CCNH, CCNT1, CCNY, CCT2, CCT3, CCT4, CCT5, CCT6A, CCT7, CCT8, CD2AP, CD2BP2, CD53, CD81, CDC16, CDC20, CDC23, CDC27, CDC40, CDC5L, CDC73, CDCA8, CDK12, CDK19, CDK2, CDK4, CDK5, CDK7, CDK8, CDK9, CDKN1A, CDKN1B, CDKN2A, CDT1, CDYL, CENPA, CENPB, CENPC, CENPH, CENPI, CENPK, CENPL, CENPM, CENPN, CENPO, CENPP, CENPQ, CENPT, CENPU, CFAP20, CFTR, CHAF1A, CHAF1B, CHD3, CHD4, CHEK2, CHERP, CHMP1A, CHMP1B, CHMP2A, CHMP2B, CHMP4A, CHMP4B, CHMP4C, CHMP5, CHMP6, CHRNA4, CHRNB2, CHTF18, CHTF8, CHUK, CIRBP, CITED1, CKAP5, CKS1B, CLNS1A, CLP1, CLTC, CNTNAP1, COBLL1, COG1, COG2, COG3, COG4, COG5, COG6, COG7, COG8, COL4A3, COP1, COPS2, COPS3, COPS4, COPS5, COPS6, COPS7A, COPS8, CORO2A, COXFA4, CPLX1, CPLX3, CPLX4, CPSF1, CPSF2, CPSF3, CPSF6, CPSF7, CRADD, CREB1, CRNKL1, CRY1, CRY2, CSNK2A1, CSNK2A2, CSNK2B, CSTF1, CSTF2, CSTF3, CTBP1, CTBP2, CTDP1, CTNNB1, CTNNBL1, CTR9, CTSA, CUL1, CUL4A, CUL4B, CUL5, CUL7, CWC15, CWC22, CYFIP1, DAD1, DAG1, DAP3, DARS1, DCP1A, DCP2, DDB1, DDB2, DDOST, DDX1, DDX17, DDX20, DDX21, DDX23, DDX3X, DDX41, DDX42, DDX46, DDX5, DDX6, DET1, DGCR8, DHX15, DHX16, DHX38, DHX8, DHX9, DICER1, DIS3, DMAP1, DNAJC8, DNM1, DNMT3B, DPF2, DPY30, DROSHA, DSCC1, DSN1, DTNBP1, DYNC1H1, E2F4, E2F5, E2F6, EAF2, EBNA1BP2, ECSIT, EDC3, EDC4, EEA1, EED, EEF1A1, EEF1E1, EEF2, EFTUD2, EHMT1, EHMT2, EIF3A, EIF3B, EIF3C, EIF3D, EIF3E, EIF3F, EIF3G, EIF3H, EIF3I, EIF3J, EIF3K, EIF3L, EIF3M, EIF4A3, ELOB, ELOC, ELP1, ELP2, ELP3, ELP4, EMILIN1, EP300, EP400, EPC1, EPC2, EPN1, EPRS1, ERBB2, ERCC1, ERCC2, ERCC3, ERCC4, ERCC8, ERG, ERH, ESS2, ETS2, EVI5, EWSR1, EXOC1, EXOC2, EXOC3, EXOC4, EXOC5, EXOC6, EXOC7, EXOC8, EXOSC1, EXOSC10, EXOSC2, EXOSC3, EXOSC4, EXOSC5, EXOSC6, EXOSC7, EXOSC8, EXOSC9, EZH2, EZR, F10, F3, F7, FAAP100, FANCA, FANCB, FANCC, FANCE, FANCF, FANCG, FANCL, FANCM, FAU, FBH1, FBL, FBXL3, FBXO11, FBXO31, FBXW11, FBXW7, FBXW8, FCGR1A, FHL3, FHL5, FN1, FOS, FUS, FYB1, GAB1, GALNS, GAPDH, GATAD2B, GCN1, GEMIN4, GEMIN5, GEMIN6, GEMIN7, GEMIN8, GINS1, GINS2, GINS3, GINS4, GIPC1, GIT1, GJB3, GLB1, GLE1, GLMN, GNA11, GNAI1, GNAS, GNB2, GNL3, GPAA1, GPS1, GPS2, GPSM2, GRB2, GRIA2, GRIP1, GSE1, GSK3B, GTF2A1, GTF2A2, GTF2E1, GTF2E2, GTF2F1, GTF2F2, GTF2H1, GTF2H2, GTF2H3, GTF2H4, GTF2H5, GTF2I, GTF3A, GTF3C1, GTF3C2, GTF3C3, GTF3C4, GTF3C5, GUCY1A1, GUCY1A2, GUCY1B1, H1-10, H1-3, H2AX, H2AZ1, H2BC14, H2BC26, H2BC3, H3C1, H4C1, HAT1, HCFC1, HCST, HDAC1, HDAC2, HDAC3, HES1, HGS, HIF1A, HIPK2, HIRA, HMG20B, HMGB1, HMGB2, HNRNPA1, HNRNPDL, HNRNPH1, HNRNPM, HNRNPU, HNRNPUL1, HPS3, HPS5, HPS6, HSP90AB1, HSPA4, HSPA5, HSPD1, HTATSF1, HTT, HUS1, HUWE1, IARS1, IFNAR1, IFNAR2, IFNB1, IGF1, IGF2BP1, IGF2BP3, IGFALS, IGFBP3, IGLL1, IK, IKBKB, IKBKG, IL12A, IL12B, IL12RB1, IL12RB2, IL2RG, IL4, IL4R, ILF2, ILF3, IMP3, IMP4, INCENP, ING2, ING3, ING4, ING5, INO80, INO80B, INO80C, INO80E, INSR, INTS1, INTS10, INTS11, INTS12, INTS2, INTS3, INTS4, INTS5, INTS6, INTS7, INTS8, INTS9, IPO4, IRF9, IRS1, ISY1, ITGA5, ITGA6, ITGB2, ITGB3BP, ITGB4, ITGB8, ITPR3, JADE1, JADE2, JADE3, JAM2, JUN, KANSL1, KARS1, KAT2A, KAT5, KAT6A, KAT6B, KAT7, KAT8, KCNA1, KCNA2, KCNQ1, KDM1A, KDM2B, KDM4A, KDM6A, KGD4, KHDRBS1, KIF11, KIF23, KIF4A, KLK3, KLRK1, KMT2A, KMT2B, KMT2C, L3MBTL2, LACTB, LAMA3, LAMA4, LAMA5, LAMB1, LAMB2, LAMC1, LARS1, LAT, LCOR, LCP2, LDB1, LENG8, LEO1, LEPR, LIG1, LIG3, LIN7C, LINGO1, LLGL1, LLGL2, LMO2, LRP1, LSM1, LSM2, LSM3, LSM4, LSM5, LSM6, LSM7, LSM8, LTA, LTB, LTBR, LUC7L2, LUC7L3, LYAR, MAD2L1, MAEA, MALT1, MAML1, MAP2K4, MAP3K11, MAP3K5, MAPK10, MAX, MBD1, MBD2, MBD3, MCF2, MCM2, MCM3, MCM4, MCM5, MCM6, MCM7, MCRS1, MEAF6, MED1, MED10, MED11, MED12, MED13, MED13L, MED14, MED15, MED16, MED17, MED18, MED19, MED20, MED21, MED22, MED23, MED24, MED25, MED26, MED27, MED28, MED29, MED30, MED31, MED4, MED6, MED7, MED8, MED9, MEN1, MFAP1, MGA, MICA, MICB, MIS12, MKLN1, MLLT1, MLST8, MMP14, MNAT1, MORF4L1, MORF4L2, MOV10, MPDZ, MPHOSPH10, MPP3, MPP7, MRE11, MRGBP, MRPL1, MRPL10, MRPL11, MRPL12, MRPL13, MRPL14, MRPL15, MRPL16, MRPL17, MRPL18, MRPL19, MRPL2, MRPL20, MRPL21, MRPL22, MRPL23, MRPL24, MRPL27, MRPL28, MRPL3, MRPL30, MRPL32, MRPL33, MRPL34, MRPL35, MRPL36, MRPL37, MRPL38, MRPL39, MRPL4, MRPL40, MRPL41, MRPL42, MRPL43, MRPL44, MRPL45, MRPL46, MRPL47, MRPL48, MRPL49, MRPL50, MRPL51, MRPL52, MRPL53, MRPL54, MRPL55, MRPL9, MRPS10, MRPS11, MRPS12, MRPS14, MRPS15, MRPS16, MRPS17, MRPS18A, MRPS18B, MRPS18C, MRPS2, MRPS21, MRPS22, MRPS23, MRPS24, MRPS25, MRPS26, MRPS27, MRPS28, MRPS30, MRPS31, MRPS33, MRPS34, MRPS35, MRPS5, MRPS6, MRPS7, MRPS9, MSL2, MSL3, MT-ATP6, MT-ATP8, MT-CO2, MT-ND1, MT-ND2, MT-ND3, MT-ND4L, MT-ND5, MT-ND6, MTA1, MTA2, MTOR, MTREX, MYBBP1A, MYCBP, MYH10, MYH9, MYL6, N4BP2, NAP1L1, NAPB, NASP, NBN, NCAPD2, NCAPD3, NCAPG, NCAPG2, NCAPH, NCAPH2, NCBP1, NCBP2, NCKAP1, NCOA1, NCOA2, NCOA6, NCOR1, NCSTN, NDC80, NDUFA1, NDUFA10, NDUFA11, NDUFA12, NDUFA13, NDUFA2, NDUFA3, NDUFA5, NDUFA6, NDUFA7, NDUFA8, NDUFA9, NDUFAB1, NDUFAF1, NDUFB1, NDUFB10, NDUFB11, NDUFB2, NDUFB3, NDUFB4, NDUFB5, NDUFB6, NDUFB7, NDUFB8, NDUFB9, NDUFC1, NDUFC2, NDUFS1, NDUFS2, NDUFS3, NDUFS4, NDUFS5, NDUFS6, NDUFS7, NDUFS8, NDUFV1, NDUFV2, NDUFV3, NEDD8, NEIL1, NEIL2, NELFA, NELFB, NELFCD, NELFE, NEU1, NFKB1, NFKBIA, NFRKB, NGF, NGFR, NHERF1, NHLH2, NOLC1, NONO, NOP56, NOS3, NOTCH1, NPM1, NR3C2, NSL1, NTRK1, NUCLEOLIN, NUDT21, NUF2, NUMA1, NUMB, NUP107, NUP133, NUP155, NUP160, NUP37, NUP42, NUP43, NUP85, NUP93, NUP98, OGT, OPTN, ORC1, ORC2, ORC3, ORC4, ORC5, ORC6, OXSR1, P4HA1, P4HA3, P4HB, PABPC1, PAF1, PALS1, PARD6B, PARN, PATJ, PAX6, PAXBP1, PAXIP1, PBRM1, PCF11, PCGF1, PCGF6, PCNA, PDCD7, PDIA3, PDXK, PFDN1, PFDN2, PFDN4, PFDN5, PFDN6, PFN1, PFN2, PHC1, PHC2, PHC3, PHF21A, PHF5A, PI4KA, PICK1, PIDD1, PIGA, PIGC, PIGH, PIGK, PIGQ, PIGS, PIGT, PIGU, PIK3C2A, PIK3C2B, PIK3R1, PLCG1, PLCG2, PLPP3, PLPPR3, PLRG1, PMF1, POLA1, POLA2, POLB, POLD1, POLD2, POLD3, POLD4, POLE, POLE2, POLE3, POLE4, POLH, POLR2B, POLR2C, POLR2D, POLR2E, POLR2F, POLR2G, POLR2H, POLR2I, POLR2J, POLR2K, POLR2L, POP1, POP4, POP5, POP7, POT1, POU2F1, POU2F2, POU5F1, PPIE, PPIH, PPIL1, PPIL2, PPIL3, PPM1D, PPM1G, PPP1CA, PPP2R5A, PPP6R3, PPWD1, PRIM1, PRIM2, PRKACG, PRKAR2B, PRKCI, PRKDC, PRKRIP1, PRP4K, PRPF18, PRPF19, PRPF3, PRPF31, PRPF4, PRPF40A, PRPF6, PRPF8, PSEN1, PSEN2, PSENEN, PSMA1, PSMA2, PSMA3, PSMA4, PSMA5, PSMA6, PSMA7, PSMB1, PSMB2, PSMB3, PSMB4, PSMB5, PSMB6, PSMB7, PSMC1, PSMC2, PSMC3, PSMC4, PSMC5, PSMC6, PSMD1, PSMD10, PSMD11, PSMD12, PSMD13, PSMD14, PSMD2, PSMD3, PSMD4, PSMD5, PSMD6, PSMD7, PSMD8, PSMD9, PSME1, PSME2, PSME3, PTBP1, PTCD3, PTH1R, PTPRB, PUF60, PWP1, RAB5A, RAB8A, RACGAP1, RAD1, RAD17, RAD21, RAD50, RAD51B, RAD51C, RAD51D, RAD52, RAD9A, RALBP1, RALY, RAN, RANBP9, RARS1, RBBP4, RBBP5, RBBP7, RBBP8, RBL1, RBM15, RBM17, RBM22, RBM25, RBM28, RBM39, RBM8A, RBPJ, RCOR1, RCOR3, RET, RFC1, RFC2, RFC3, RFC4, RFC5, RGS19, RICTOR, RING1, RMI1, RMND5A, RNF2, RNF20, RNF40, RNF7, RNPC3, RNPS1, RO60, ROCK2, RPA1, RPA2, RPA3, RPAP1, RPL10, RPL10A, RPL11, RPL12, RPL13, RPL13A, RPL14, RPL15, RPL17, RPL18, RPL18A, RPL19, RPL21, RPL22, RPL23, RPL23A, RPL24, RPL26, RPL27, RPL27A, RPL28, RPL29, RPL3, RPL30, RPL31, RPL32, RPL34, RPL35, RPL35A, RPL36, RPL36A, RPL37, RPL37A, RPL38, RPL39, RPL4, RPL41, RPL5, RPL6, RPL7, RPL7A, RPL8, RPL9, RPLP0, RPLP1, RPLP2, RPN1, RPN2, RPP14, RPP21, RPP25, RPP30, RPP38, RPP40, RPS10, RPS11, RPS12, RPS13, RPS14, RPS15, RPS15A, RPS16, RPS17, RPS18, RPS19, RPS2, RPS20, RPS21, RPS23, RPS24, RPS25, RPS26, RPS27, RPS27A, RPS28, RPS29, RPS3, RPS3A, RPS4X, RPS5, RPS6, RPS7, RPS8, RPS9, RPSA, RREB1, RSF1, RSL1D1, RTN4, RTN4R, RUVBL1, RUVBL2, RXRB, RYBP, SAP130, SAP18, SAP30, SART1, SCAF8, SCAMP1, SCAMP2, SCAMP3, SCG2, SCMH1, SCRIB, SCYL2, SEC13, SEH1L, SEPTIN11, SEPTIN7, SEPTIN8, SEPTIN9, SERPINA5, SERPIND1, SETD1A, SETD1B, SETDB1, SF1, SF3A1, SF3A2, SF3A3, SF3B1, SF3B2, SF3B3, SF3B4, SF3B5, SF3B6, SFI1, SFPQ, SGCA, SGCB, SGCD, SGCE, SGCG, SH3KBP1, SH3RF1, SHC3, SHCBP1, SIN3A, SIN3B, SKIC8, SKP1, SKP2, SLC25A5, SLC3A2, SLU7, SMAD2, SMAD3, SMAD4, SMARCA2, SMARCA4, SMARCA5, SMARCB1, SMARCC1, SMARCC2, SMARCD1, SMARCD2, SMARCE1, SMC1A, SMC2, SMC3, SMC4, SMN1, SMNDC1, SMU1, SNAP25, SNAPC1, SNAPC2, SNAPC3, SNAPC4, SNAPC5, SNAPIN, SNF8, SNRNP200, SNRNP25, SNRNP35, SNRNP40, SNRNP48, SNRNP70, SNRPA, SNRPA1, SNRPB, SNRPB2, SNRPC, SNRPN, SNU13, SNW1, SNX1, SNX2, SNX4, SORT1, SOS1, SOX2, SP1, SPC24, SPC25, SPEN, SPTLC1, SPTLC2, SPTLC3, SRC, SRCAP, SRP14, SRPK1, SRRM1, SRRM2, SRRT, SRSF1, SRSF11, SRSF2, SRSF4, SRSF5, SRSF6, SRSF7, SRSF9, SSB, SSPN, SSRP1, ST13, STAG1, STAG2, STAP1, STAT1, STAT2, STAT3, STK38, STK39, STRAP, STT3A, STT3B, STX12, STX16, STX1A, STX3, STX6, SUB1, SUCLA2, SUCLG1, SUCLG2, SUDS3, SUPT16H, SUPT3H, SUPT6H, SUPT7L, SUZ12, SVIL, SYF2, SYK, SYMPK, SYN1, SYN2, TACC1, TADA1, TADA2A, TADA3, TAF1, TAF10, TAF11, TAF12, TAF13, TAF15, TAF2, TAF3, TAF4, TAF4B, TAF5, TAF5L, TAF6, TAF6L, TAF7, TAF9, TAF9B, TAL1, TARBP2, TARDBP, TBL1X, TBL1XR1, TBL3, TCERG1, TCF3, TCF4, TCOF1, TCP1, TERF1, TERF2, TERF2IP, TFDP1, TFIP11, TFPI, TFRC, TGFB1, TGM2, THBS2, THOC1, THOC2, THOC3, THOC5, THOC6, THOC7, THRA, THRAP3, TIMM17A, TIMM17B, TIMM23, TIMM44, TINF2, TJP1, TLE1, TLE2, TLE3, TLE4, TNC, TNFRSF19, TNKS, TOE1, TOP1, TOP2A, TOP2B, TOP3A, TOPBP1, TRA2B, TRAF6, TRAP1, TRIM28, TRIM33, TRIP4, TRIR, TRPC1, TSG101, TUBA1A, TUBB1, TUBB2B, TUFM, TUSC3, U2AF1, U2AF2, U2SURP, UBA52, UBE2E1, ULBP1, ULBP2, ULBP3, UPF1, UPF2, UPF3B, USP39, UTRN, VAMP2, VAMP4, VAV1, VBP1, VCP, VDR, VEGFA, VEGFC, VEGFD, VIRMA, VPREB1, VPS11, VPS16, VPS18, VPS25, VPS26A, VPS26B, VPS28, VPS29, VPS35, VPS36, VPS37B, VPS37C, VPS39, VPS72, VSNL1, VTI1A, VTI1B, WAS, WASF2, WBP11, WDR5, WDR77, WDR82, WIPF1, WNK1, WTAP, XAB2, XPA, XRCC1, XRCC2, XRCC3, XRN1, XRN2, YAF2, YBX1, YBX3, YEATS4, YY1, ZBTB33, ZC3H13, ZC3HC1, ZCRB1, ZEB1, ZEB2, ZFP91, ZMAT5, ZMYM2, ZMYM3, ZNF207, ZNF217, ZNF281, ZNF516, ZNHIT1, ZRSR2, ZWINT
Column: 1471-2105-12-298-S3.XLS-Complexes-name

Paper: PMC3213248
